Paper: PMC11155084
Source: Rummagene, which extracts columns of genes from supplementary tables. Genes are given as human symbols even where the study used another organism, and not in the table's order.

Column: 40364_2024_605_MOESM1_ESM.docx-4-gene
Genes (95): UBE2C ATP5MC3 GSTM5 ELOB ATP5ME TOP2A NUCLEOLIN TPI1 GSTP1 NDUFB3 CDK1 C12orf75 CCNB1 SNRPG H1-5 ATP5MC1 DUT PTTG1 LDHA ATP5MG ENO1 CALR PKM CHCHD2 DEK TUBB4B JCHAIN MICOS10 TUBA1B ATP5PF TPX2 NDUFB11 ATP5IF1 ATF5 PDIA4 MKI67 KPNA2 ATP5F1B HSPA8 PRDX3 FABP5 HSP90AA1 CKS1B PPIA CKS2 SRP14 MAD2L1 APOD PCNA CENPF TUBB MCM7 ATP5MF HMGA1 HMGB2 TUBA1C CDC20 H2AZ1 HMGB1 COX7A2 CCT7 RAN HSPD1 PRDX1 RRM2 XBP1 JPT1 LDHB STMN1 HSPA5 HNRNPAB COX5A NUSAP1 SNRPD1 GAPDH ATP5PB FEN1 SMC4 SEM1 MZB1 GSTM1 H4C3 TYMS CCNB2 ZWINT UBE2S CCT5 ATP5F1E PLK1 PRDX2 HSP90B1 GSTM2 ATP1A1 DTYMK HSPE1

Column: 40364_2024_605_MOESM1_ESM.docx-5-gene
Genes (128): WDFY4 CD74 GPR84 MT2A IL18 PLA2G2D C1orf54 CD44 CLEC9A CFB LGMN STMN1 CKLF XCR1 RGS10 S100A10 CD14 APOC1 CCL8 NUPR1 GPNMB MT1G LTB CTSL RARRES1 APOBEC3A ID2 CTSD MPEG1 CAPG DNASE1L3 CST3 ACTG1 S100A9 CCL4 NINJ1 C1QA CD1C CYB5R3 CLEC10A NAPSA VSIG4 MT1H CCL18 RAB7B MT1E CST7 CD38 FTL FCGR1A HLA-DQB1 S100A8 CD1E PTMS GBP1 FCN1 S100A4 SELPLG FUCA1 MT1M ANKRD22 RGCC CLEC4E ACP2 ANPEP TAP1 JAML MARCKS FCGR3A SOD2 CTSB TSPAN13 IL4I1 CD163 APOE HLA-DOB CPVL IRF8 MT1F FCER1G CCL3 PRDX1 SLC39A8 TMEM176A GSN PPT1 MARCKSL1 GSTP1 NR1H3 MS4A7 NAAA S100B CXCL9 TNFSF13B DRAM1 C2 TAGLN2 SNX3 CD68 CADM1 MAFB SERPING1 CCL2 PLEK MT1X CALHM6 PTGDS MARCO NET1 ASB2 GLUL CXCL10 LMNA C1QC MMP9 CCND1 TMEM176B CHI3L1 IDO1 IL32 GBP5 C1QB CPNE3 CSRP1 LSP1 DBN1 MAP1LC3A SNX10
